Paper: PMC4090750 (part 3 of 3)
Gene lists read by software from the paper's tables and supplementary files (Rummagene). Names were converted to human gene symbols, whatever the organism studied; row order is not kept.

Column: mmc6.xls-Table_E5_EdgeR_analysis_FLG_het-GeneName
Caption: Table E5
Genes (926): GRIK2, ENDOU, HDAC4, SYPL2, DHCR7, CPED1, SLC16A11, GAS1, CCDC86, RXFP1, FIP1L1, STX10, PPP1R1A, ACAD8, ACAA2, KRT9, DPYSL2, MAPKAP1, RRM2B, DLST, CANT1, MT-ND5, YIF1B, ATP10D, CYRIB, SLC50A1, MTMR6, XCR1, CCP110, COQ4, ADAMTS3, ARHGDIA, PTPRG, OGFRL1, ELN, TCTA, VWA8, ACSS2, FAM234A, SCD, NDUFB7, DSG3, SPINT2, PMM1, MYCBP2, F2RL1, EEA1, PSAPL1, SLC24A3, MFAP5, GAL, RENBP, ELF1, SYTL1, DHRS11, KLHDC8B, GABRE, PMVK, MYEOV, PLA2R1, MAPK8IP3, HMGB2, KRT4, PEX19, SREBF1, FLYWCH2, GPR158, ZMIZ2, DTX4, NDUFS7, GGPS1, NRG2, ZDHHC2, ACSM3, HACL1, CYB5A, ATP6V0A4, ANTXR1, EBP, SUGP1, LOXL4, ST6GALNAC4, BTD, MRTFB, HLCS, SUDS3, MEGF8, PXMP2, LTBP2, POLDIP2, DNASE2, MAN2C1, CTSD, FADS1, MMAB, FBXO2, GPT, CDK2AP1, AHSP, SLC16A14, UBE2D2, ESR1, NAA38, SUOX, SGPP1, F13A1, RMDN3, GLDC, CIB1, HBG2, MYBBP1A, TG, AURKAIP1, TST, PGAP2, CALML3, MSRB1, BET1, GSKIP, CBFB, DERA, PEX16, PTBP3, CARD18, ANGPTL1, IL20RB, ISOC2, ETFRF1, GATD3, DMD, ARHGEF6, RPL26, EFR3B, PM20D1, UBE3B, SC5D, KRAS, LPIN3, SLC39A11, TM7SF2, GRIN2B, HADH, FAT1, SUN2, LZTR1, ANKDD1A, LDHD, INSIG1, MPDU1, LINGO4, NRBF2, PECR, RPL22L1, ZNF117, NRG1, WFDC3, ZFAND2B, HACL2, C2orf68, MOGAT2, ANO9, STRBP, INPP1, IDH2, PCP4, SIL1, AP3B2, MPZ, FGL2, ZNF83, MVK, USF2, MAPK13, NECTIN2, ACOX3, MANEAL, ACAA1, CDIP1, GLYATL1, SLC25A17, DOP1B, TET1, ZNF544, COPG2, SMPD3, CRAT, MPEG1, PON3, MUC1, ST3GAL5, ACSBG1, AR, PCK1, AUH, PSME3IP1, MNDA, SERINC2, NECAB3, CA6, CTSL, ERV3-1, ADAM15, XBP1, COL4A2, PKIB, LURAP1L, C11orf52, PCCB, TPD52L2, PEX3, VCAN, RANBP9, RABGGTA, G0S2, RPS4X, PRADC1, MOGAT1, SCGB2A2, NRXN1, HS3ST5, RBM47, GNPAT, PACS2, FDFT1, PDCD10, PTDSS2, HSD17B2, CHRM1, SPRR4, ETHE1, RAB29, AACS, DHRS3, WRNIP1, FASTK, FUZ, LAMP3, GLRX, LOX, BBLN, NADSYN1, DDO, B3GNT3, GSTZ1, WFDC12, NTRK2, RBL2, ABCA3, ARPC4-TTLL3, GPC4, PRKAR2B, ENPP2, JAK2, TOM1, RASEF, CHIC2, CERS4, CENPB, TMEM41B, PLIN1, FAM219B, COQ9, KITLG, MEX3C, TECR, TREX1, XYLB, HNRNPR, UNC5B, TMT1A, DCD, HMGCS1, MAPK8IP2, HSF4, CEACAM6, UGT2A1, ZNF263, SLC25A35, KIFC3, TMEM115, CNTFR, NDEL1, TMEM97, IL17RB, FAM3A, PCTP, LIPE, SNX10, CYB5R2, TTC38, NMRAL1, PDHA1, PICK1, SELE, SLC39A14, SLC7A4, TRUB2, DPP8, DHRS7B, RNF167, PSAT1, ATE1, SEMA3G, GAMT, DDC, ERLIN2, NME3, STK17B, RAD51B, WNK2, SPTBN5, FIS1, FBN1, RAB12, C1orf122, INPP5A, TMEM141, ECHDC2, ACSL1, P2RY14, FAXDC2, DPT, SNX13, AWAT1, ITIH5, GET4, LPIN1, CUX2, SF3B2, SAMM50, SLC25A1, ADTRP, EPS8, COL8A2, HILPDA, FN3KRP, SUN1, EPN1, RNMT, ZNF90, SULT4A1, XIAP, AGPAT1, BCL2L14, RPL11, IL20RA, KCTD12, ADCK1, CMTM8, MRPL33, SLIT3, ATP5PO, ARHGAP4, GCSH, RSBN1, CA2, HARS1, WWC1, LATS1, DCK, TMEM219, NPLOC4, LGR5, CHST14, PLEC, SGK2, ST13, TAF6L, ERCC2, PSMF1, PLEKHH1, SQSTM1, SLC46A3, MMD, PNLIPRP3, PCYT2, NDUFV3, CCDC61, ZP1, MRPL53, ADAM9, GMDS, DOK6, ERAP1, D2HGDH, GABARAPL1, ARHGAP15, ZNF273, TTC39B, ABHD14B, AFAP1L2, BCKDHB, NPL, CYP4F3, UTY, HSD11B1, ZNF254, DPP10, ME1, GULP1, PFDN5, IL6ST, MFSD12, TMEM125, SLC25A11, ATP2A3, MT-ND1, CSKMT, NPEPL1, SIRT1, TTLL4, PPIL2, NDOR1, ELOVL4, UBAP2, CTNND2, KNSTRN, AMD1, MGST1, CACFD1, ALDH1L1, NXPH4, RPL27, ACADVL, TMEM260, NDUFA10, RORC, SHF, SRD5A3, ZBTB33, RCL1, ZNF865, UBE2E2, GK5, MACROD1, SPIRE2, WDR13, ARHGAP32, CCL13, CYP4F8, PHLDA3, TRIM55, ITPKB, SLC33A2, CCNDBP1, TLCD4, RAB31, FRMD4B, TPD52L1, ACLY, FAM20C, TRPM3, FABP7, CCNF, QPCT, PCBP4, UNG, RAB8B, SP5, ALKBH3, G6PD, HIVEP1, DCXR, FOXC1, TMEM86A, ATP5F1B, CCN5, ACP6, HS3ST6, CCL18, VXN, ABHD14A-ACY1, AGTRAP, RNF6, PARD3B, USH2A, ABHD12, XPOT, ROS1, GJC3, CS, FARSA, AWAT2, IFIH1, MIGA2, RO60, FABP4, KLRK1, NMRK1, TSC22D2, CYP3A4, ADIPOQ, METTL2B, RCAN1, PRDX5, KRT18, EPB41L2, ACTR3B, H2AJ, BCAP29, TMEM91, ERP29, YARS2, GOLIM4, MFAP4, MXRA5, ANGPTL2, FBH1, TWSG1, FAM114A1, LCMT2, KLF13, SGCA, ZNF652, PEX11A, AMACR, TMED1, TRPM4, CDH8, TMED3, TMPRSS11E, SLC66A1, PDZK1IP1, REST, PAK1IP1, ENPP4, MX2, PDXK, ITM2C, ZFPM1, CLDN7, GRIPAP1, LSAMP, ACOX2, PRKCSH, SGK1, DGKB, TPK1, PNLDC1, SCAND1, DPP7, NR1H3, NSMCE1, CYP4F2, XPO1, MAN2A1, FAR2, ZNF415, DES, CELF2, AGR2, AP1B1, CLCN7, FAHD2A, ALDOA, VPS25, SLC44A3, EMC10, RBP4, LDHB, ZNF675, CCDC57, SLC37A2, IGFBP6, PITPNM2, NIPAL1, DDX21, NRCAM, RRAGC, PRDX2, NFKBIZ, IDI1, CARS2, PDE6A, ACKR3, ZDBF2, CLMP, CREG1, HAO2, SIPA1, LIN7B, PTPN12, SLC1A6, RTP4, ADCY7, TMC4, FTH1, LRG1, PFKL, G6PC3, MPP7, LYPD2, MDFIC, NR4A1, KCNK5, FOLR2, UBE2QL1, ATP12A, CIDEA, TNXB, LOXL2, CYP4F22, QKI, CYP27A1, GOT1, MRPS18A, MAN1A1, IL31RA, NDUFA3, BRI3BP, SLC25A18, FYCO1, ALOX15B, ZNF524, CALHM5, ZNF662, TNFRSF19, GCHFR, HMGCL, LAMA4, CSTB, NADK, KIAA1191, STX6, DDX41, MT-CYB, ELOVL1, CHCHD10, PGAP3, TMEM223, JADE1, UPB1, THRSP, GRAMD1A, CPVL, COX8A, MRPS25, AARS2, RILP, PCP4L1, TAGLN3, CHI3L1, LIPH, SRD5A1, RCN2, KRT6B, UBIAD1, GOT2, FOXN2, PEBP1, H1-2, LGALS12, SCN11A, TRIM2, MBOAT2, LIMA1, PTMA, EIF4G3, FBXO32, IFI27, PLIN5, PRSS8, ECI1, NXN, PADI2, FITM2, SLC27A2, FBP1, REEP6, CXCL10, CLSTN3, CDA, MRPL38, EIF4G2, ABHD5, PLEKHF2, AGPAT3, ACO1, BSPRY, COPE, SYN2, ICOSLG, ALDH3B2, EMB, TSPAN6, ITSN2, MOCS1, DUSP16, TLCD1, ASB1, ATN1, PPIB, CYP2R1, BCL7B, DIRAS3, STRN3, LPL, SMUG1, MCCC1, IRX6, DCAKD, NDUFS8, SP3, TNC, PLIN3, ELOVL3, SORBS3, SRA1, MRPS26, MGAT4A, LRRC8B, GGT6, PPARGC1A, CKAP4, RPS16, PNPLA3, GSTM4, ZNF737, CCDC186, AP3S2, PLPP3, ITGB1BP1, CCDC142, PON1, PDGFRL, SEC23A, IL6R, CNOT12, MYH14, BDH1, KRT7, TAF7, IVD, CXCL9, CST6, EVPL, ACSF2, KSR1, LUM, PLEKHN1, ACADM, ACSL3, ACY1, ALKBH5, ZSCAN18, RGSL1, TENM2, IGFL2, PRKD2, RGS7, SYT1, MPC2, DNAH8, MVD, DNAH17, TMEM117, IBA57, PAFAH2, GSTK1, TOP1, SLC67A1, ERAL1, TBC1D5, ZFTRAF1, MSMO1, CD55, LCN2, ATF6B, MAGEA11, RDH11, EXOSC1, PSD4, FASN, ZBTB38, ACAT2, FADS2, CALU, TP63, RPS19BP1, WDR81, HTATSF1, DGAT2, MT-CO1, SLC43A2, ATP6V0B, FAM151B, APOE, ZKSCAN1, SLC31A2, NREP, RASAL1, PPP4R1, S100B, LTBP1, LCE3D, FNDC4, SLC26A3, CD59, SCGB1D2, SNAI2, LRRC10B, SMIM3, SLC25A24, FAM167A, DDIT4, GPX3, HMGCR, HUNK, NAA10, RPSA2, MROH6, HSD3B1, MECR, TINAGL1, ERBB3, DNASE1L2, BCKDHA, COPS6, FN1, LMO7, SFXN2, VWC2L, ARL4D, ELOVL5, PLSCR4, TBC1D8, THYN1, ABCC9, CNOT2, TAF1C, TAB2, ENPP1, INPPL1, LDAF1, GJB4, CFP, BCAT2, PRRG2, CAPN13, NOL4, EIF2AK3, PARVB, DEGS2, DPYSL3, BEAN1, ECH1, ETS1, LPCAT3, GDF10, XDH, NTPCR, CPTP, APOC1, FAHD2B, CMIP, PHYHD1, PC, TEX264, GPT2, ARPC4, SOAT1, SYNE4, CIDEC, HGD, H2BC5, DHCR24, TMBIM6, ATP5F1D, NDUFS2, ENC1, SH3BGRL2, ITGB1, FGFBP2, NGF, GRIK3, ACAD10, PLIN2, DKK2, APMAP, H2BC12, FADS6, KRT79, NSDHL, MRPL41, TRIL, C2CD2, RSBN1L, PLA2G7, MTERF2, SGPP2, KRTCAP2, ALAS1, SGCE, DDX27, ACOT2, AKR1A1, CNDP2, POLG2, FAH, CYTH3, FBXL8, ZBED3, PGRMC1, SHARPIN, ANXA6, MALRD1, CEP68, EMILIN3, SLC22A5, KIF13B, PLEK, PPARGC1B, POGLUT3, MT-CO2, COL4A1, TKT, H2AC8, NDUFB11, VPS26B, CYB5R1, NQO1, ALDH6A1, SHMT1, FDPS, ADA, PDHX

Column: mmc8a.xls-Table_E6a_EdgeR_analysis_FLG_wt-GeneID
Caption: Table E7a
Genes (116): ISLR, DBF4, CRELD1, DNASE1L3, FGFBP1, OMD, CTSL, PCOLCE2, S100A7, DCD, ADCY2, KAT6B, CFAP251, MFAP4, SMARCA1, S100A9, CTHRC1, PANK1, YAP1, NKPD1, LYVE1, TIMP2, F12, FBLN5, S100P, ANGPTL7, TMOD1, ELN, RASGRP1, KCNK1, TMEM176A, AP4E1, MFAP5, FLG, ZNF273, DSE, FOXN1, CKAP2, HSDL2, VWA5A, S100A8, FAHD1, BMERB1, FMOD, IRAK1, NOVA1, AQP1, C1QTNF1, WNT16, DPYSL3, CADM3, COL12A1, GPD2, EBF1, COXFA4L3, PER1, HSPB6, TSC22D3, CTSG, ZNF655, MXRA7, ASCL2, WDR4, SPRR2D, IGFBP6, NUDT12, DEMA1, BCAT1, SLIT3, IGFBP2, MTURN, BMP7, PLXND1, SANBR, SEMA4D, CLU, CRYAB, CD34, ADAM23, RGCC, NDST1, TTC28, CARD10, SOD3, ZNF827, LPL, SFTPD, FBLN1, ADAMTS19, MFAP3L, MAP1B, RAI2, CRYBG2, POLR2J2, EXOSC7, ITGBL1, NUCB2, FUT1, CYP4B1, HSPG2, ADIRF, CLEC3B, MSX2, CILP, SCGB2A2, SDK1, SHISA4, SCGB1D2, DBN1, CIT, RRAS, FN1, BGN, PLAC9, EFNA5, DNM1

Column: mmc8a.xls-Table_E6a_EdgeR_analysis_FLG_wt-GeneName
Caption: Table E7a
Genes (120): ANGPTL7, CYP4B1, CARD10, POLR2J2, CLEC3B, AQP1, MSX2, CLU, DNM1, DBF4, TTC28, DSE, CRYAB, MFAP4, MT-CO1, IRAK1, NKPD1, CRYBG2, PLAC9, SDK1, S100P, CILP, HSPG2, FBLN1, FGFBP1, FBLN5, S100A9, IGFBP6, S100A7, PCOLCE2, RGCC, NOVA1, MFAP5, DBN1, ADIRF, GPD2, FUT1, DCD, COL12A1, FMOD, CKAP2, TMOD1, MAP1B, MXRA7, MFAP3L, S100A8, CTSG, TIMP2, RRAS, COXFA4L3, ADCY2, BMERB1, HSPB6, DEMA1, TMEM176A, ASCL2, ZNF273, WNT16, TSC22D3, SCGB1D2, CIT, PANK1, LPL, SCGB2A2, EXOSC7, LYVE1, FXYD1, SOD3, DPYSL3, FN1, ISLR, AP4E1, FAHD1, ADAMTS19, FOXN1, SFTPD, MTURN, CFAP251, OMD, BCAT1, FLG, ELN, RAI2, YAP1, KAT6B, SLIT3, MT-CO2, RASGRP1, WDR4, C1QTNF1, NUDT12, HSDL2, ITGBL1, NUCB2, EFNA5, BMP7, SMARCA1, CRELD1, SLC6A14, KCNK1, ZNF655, SANBR, VWA5A, CD34, BGN, PLXND1, IGFBP2, CADM3, SEMA4D, ADAM23, SPRR2D, CTHRC1, PER1, F12, CTSL, DNASE1L3, EBF1, NDST1, SHISA4, ZNF827

Column: mmc5.xls-Table_E4_EdgeR_analysis_FLG_cmp-GeneID
Caption: Table E4
Genes (582): TG, ZNF615, PADI4, DPP7, WFS1, CIDEA, NLGN4X, PLEKHA2, FLG, LCE3D, DGAT2, SEC16B, PCCB, DPP8, MSRB1, DHRS7B, MEX3C, EVC, FAHD2A, TMEM219, SULT4A1, TK2, CXCL9, ALDOA, HLA-DRA, LARS2, RPUSD2, RXFP1, GDA, ZMIZ2, SCGB2A2, MTHFD2, RETREG1, HMGCL, RPS25, ZNF254, RNMT, TSPAN6, NDUFS2, SPINT2, ATP12A, SLC35G1, HAGH, ID2, S100A14, PGRMC1, ARPC4-TTLL3, FITM2, TPD52L2, TMEM97, DHCR7, TDRP, TMEM8B, SLC27A5, SVIP, PTPRC, YLPM1, LYZ, FOXC1, PGAP2, MTHFSD, UBE3C, RPL22L1, SCN11A, ZNF329, TRAM1L1, FBXO32, ARPC4, HLA-DQB1, PDZK1IP1, CLDN8, FRMD4A, DDX27, WNT2, HAL, PPARGC1A, MGAT4A, TET1, METTL2B, SMAD3, R3HDM2, LRRC70, ANKS6, NSMCE1, POLG2, PON1, PIP, CALU, USF2, ME3, STK39, BCAP29, SLC14A1, TNNT2, PEX11A, LTF, LIG1, PNLIPRP3, RPL10, XBP1, RGSL1, TCEAL9, ZFP14, CCDC186, TENM2, PCBP4, MOGAT1, NDUFS7, TMC4, FMO4, ANPEP, CLCN7, RAB29, PDE6A, NR1H3, VWC2L, TRIM7, AMD1, HMGCS2, IFI27, ASPRV1, CCDC122, HOXB5, EDEM1, ETS1, CRELD1, GABPB2, NIPAL1, PLEK, YBEY, TTC38, SRPK3, DBT, SLC1A6, RPL27, CBX6, KSR1, EFR3B, PRRT1, KRT78, PSAT1, RAB17, CRTAC1, GPR158, RPL26, DAPK2, EFNA5, MVK, TPK1, RBMS3, GSTM4, MARCHF7, SRA1, ROS1, CLDN12, AADAC, GLDN, PTMA, NEXMIF, PSMD10, FOLH1, SLC25A5, MPZ, RAD51B, IL31RA, CSMD3, CCN5, PDHX, ARG1, GABARAPL1, OSBP2, RAB31, BORCS6, DNAJC11, ZDHHC2, GPT2, PNPLA3, DIO3, HSD11B1, KRT1, GJC3, EMC10, FAM151B, RASSF6, EMSY, GREB1, LOXL4, AGTRAP, LZTR1, RPH3A, CD59, AOX1, LCE2D, APMAP, SP5, CALML5, AP3B2, KLRK1, ZNF275, C11orf52, PTDSS2, DIPK2B, AKR1A1, CDIP1, XPOT, VPS26B, ZNF415, ZKSCAN1, DUSP8, PGAP3, CEP68, INPPL1, PROCR, HMGB2, AR, AURKAIP1, SLC25A24, TTLL5, SGCA, ACO1, EREG, GPCPD1, SNAI2, LCK, MTERF2, CCNDBP1, CGNL1, TRPM3, FAM167A, SEMA4D, MVD, PHOSPHO2, TYR, PARP9, FASN, ARHGAP32, FAT1, ZSCAN18, CLSTN3, MYCBP2, KDSR, HIVEP3, TGFBI, ADTRP, AP1S3, VWC2, B3GALNT1, ECH1, PRDX2, AUH, MTARC2, KLF13, NQO1, SLC27A2, ITGB3, NDUFB7, DOP1B, ERLIN2, DPP10, MYO7B, UBIAD1, ATN1, ZNF514, PC, BEAN1, PPP1R13B, MTUS1, ACOX2, EIF4G2, SLC25A33, DMD, CSKMT, DPP6, ZNF211, GET4, MRPL38, CYP1A1, PEX16, FTH1, CACNA1H, SUN1, COPE, DEMA1, ZNF672, MISP3, APOC1, FECH, GPR12, BCL2L14, TTI1, JAK2, LRRC8B, CHAD, ACSBG1, D2HGDH, AMACR, NGF, FYCO1, MUCL1, GABRE, DKK2, G6PD, BBLN, LIMK2, TMEM132B, LCP1, GSKIP, ZNF134, COPS6, MYBBP1A, LRRFIP2, RBL2, LRRC10B, ATP10B, GZMA, GBP1, AGPAT4, CLCA4, ADCY7, ZNF793, PIK3C2G, ENPP4, FAH, SRR, LINGO4, CD52, GSTM3, ROPN1, WNK2, FABP7, RIMS4, RBFA, TNC, RCN2, DCAKD, CILP2, NINJ1, STK17B, ACAT2, RILP, ZNF609, ITGB1BP1, INSIG1, NUCB2, SMIM7, ADAM23, RIMS2, ENTREP1, POLR1A, CCDC8, NFKBIZ, CPNE4, WFDC12, UGT2A1, COQ4, ORAI3, HILPDA, PMVK, GDPD2, SLC46A3, ACAD10, HS3ST6, ELOVL5, CKMT2, PHYHIP, PLEC, UMAD1, SELE, CMKLR2, LCE3E, DDC, RABGGTA, TNFSF10, TAP2, COQ8A, GPX3, NRG4, STX12, NRBF2, ZNF512, ST13, SANBR, LDHD, PRDM5, DBN1, SORL1, AP4E1, LSAMP, U2AF1L4, ACSS2, MLXIP, IRF1, SARS1, SYT1, GNA11, LDAF1, FLYWCH2, VIT, LCP2, RTP4, ERAL1, SERPINB8, MALRD1, CD276, PADI2, CENPB, CTNND2, IGFBP6, DUSP10, COL7A1, NPL, DLST, FBLN1, DNASE1L2, RBM34, DOK6, BTD, CYSTM1, PLEKHF2, HSPA12B, RRAGC, SC5D, KCNK5, ARPIN-AP3S2, PPIB, PRRG2, LDLRAD3, ZNF439, APOE, NPR1, RASSF8, PYCARD, SLC22A17, TMEM143, PLA2R1, ARHGAP28, GNPAT, AGPAT3, PIGV, BCL7B, MAP1B, SIL1, CEP131, APRT, DNM1, ATAT1, H1-2, EFHC1, CNTFR, ABHD14A, PARD3B, TBC1D5, IQCM, ZNF143, PDXK, GCHFR, NEDD9, ELF1, PGM2, CES5A, PDE1A, GATD3, ZNF263, FABP5, GDAP1, CKS2, DCXR, SMC1B, PSD4, RCL1, AP3S2, FLNB, SLC25A1, SCGB2B2, EARS2, HADH, SERPINA5, SCGB1D2, F13A1, AKR1D1, TAB2, SMUG1, GCSH, CD8A, C1orf122, ASB1, SLC16A11, SPINK1, IL18, JADE1, DUSP16, XPNPEP2, ZNF682, TCOF1, CCDC86, SPACA9, PDS5A, TMEM186, ACADM, RPL24, SHLD2, UBAP2, KRT9, DCD, GRHL3, IGFL2, HS3ST5, PRF1, GULP1, MAPKAP1, SYPL2, NXPH4, FOXN1, SLC39A7, ELAVL2, MR1, CUL7, FGFR2, IL40, CAMSAP3, DCK, MYH14, TBC1D10A, GRIPAP1, RPS13, CRISP3, CTSS, EMILIN3, PSME3IP1, LCE2C, SUDS3, SNX6, NDUFA3, CFTR, TMEM141, DDR1, RORC, CMIP, SHARPIN, TOP1, CHCHD10, YIF1B, SLC38A6, BLMH, PCSK1N, HMGCS1, FAXDC2, MRPS25, RGS7, RHPN2, TMEM178B, CADM3, CDA, PON3, RCN3, BCAT2, HCLS1, MMD, CRYAB, PSD, KRT7, C2CD2, TRPM4, KPRP, CCL13, FN3KRP, RECQL5, ZNF493, FUT1, PKIB, NRXN1, G6PC3, MED25, TMPRSS11E, NOL4, CXCL10, ARHGDIA, PGM3, CDH8, SNX13, MTURN, NDUFAF1

Column: mmc5.xls-Table_E4_EdgeR_analysis_FLG_cmp-GeneName
Caption: Table E4
Genes (584): TCOF1, AGPAT4, CD276, RGS7, NRXN1, COPE, GZMA, PRRT1, DNAJC11, PTMA, CES5A, MYBBP1A, MRPL38, CCN5, LCE2D, CCL5, VWC2, ACAT2, FAHD2A, PADI2, EMILIN3, PSAT1, ZNF211, DHCR7, CRTAC1, DOK6, EFHC1, PRDM5, FYCO1, RHPN2, POLG2, GREB1, HMGCL, RORC, MT-ND1, HILPDA, USF2, F13A1, RABGGTA, DOP1B, BCAT2, GPT2, NQO1, EIF4G2, G6PC3, HCLS1, PGM3, NDUFB7, DUSP10, BTD, FGFR2, ARHGAP28, PRRG2, GABARAPL1, TTC38, CACNA1H, PIP, PGAP3, FXYD1, NLGN4X, CSKMT, TCEAL9, PCSK1N, SNAI2, RAB29, BLMH, AR, GDA, UBAP2, PADI4, AADAC, MAPKAP1, DKK2, MTHFD2, LRRC70, ACSBG1, HOXB5, D2HGDH, CCL13, FLNB, GBP1, AURKAIP1, ME3, DDR1, CALU, TMEM219, SPINK1, PDE1A, DPP10, TMEM141, NRG4, LCE3D, ASPRV1, ACOX2, LRRC10B, NR1H3, RBMS3, SHLD2, DHRS7B, NINJ1, WFS1, ZNF143, RPL26, PIGV, UBIAD1, FAXDC2, HAL, HIVEP3, ITGB1BP1, NEDD9, TYR, AUH, RAD51B, DCD, RPL27, EDEM1, PCCB, PTPRC, C11orf52, PSME3IP1, APMAP, KRT7, SMIM7, CSMD3, TGFBI, SCGB2A2, CAMSAP3, EARS2, MED25, VPS26B, FAH, FITM2, PHOSPHO2, NIPAL1, GABPB2, NOL4, AMD1, ROS1, ZNF254, GSTM4, VWC2L, RPS13, H1-2, PNPLA3, CALML5, DIPK2B, PHYHIP, KRT1, LCE3E, PROCR, HSPA12B, MLXIP, CDA, CLDN8, DNM1, BCAP29, APRT, MOGAT1, LZTR1, MUCL1, FOXC1, SPINT2, RASSF6, RPL22L1, BCL7B, LIG1, TDRP, SMC1B, ZDHHC2, TPK1, FBLN1, FAT1, GCHFR, ARPIN-AP3S2, C2CD2, DCK, PMVK, GDPD2, LINGO4, PNLIPRP3, GATD3, GPX3, ERLIN2, PYCARD, PDXK, PPP1R13B, FRMD4A, PLEK, GCSH, RASSF8, SANBR, YIF1B, ARPC4-TTLL3, MT-CO1, HMGCS1, LCK, JADE1, GSKIP, PSD4, DDC, GJC3, ADTRP, SCGB1D2, COQ8A, FECH, CLDN12, TMEM97, ABHD14A, KCNK5, ZNF672, PLA2R1, TAB2, ADCY7, CUL7, SERPINA5, RCL1, SLC38A6, SIL1, SMAD3, CGNL1, CDH8, ACAD10, TMEM8B, TRMT9B, ATP10B, ZNF117, ALDOA, ACADM, SPACA9, FAM151B, TSPAN6, RBL2, PRDX2, GRIPAP1, SGCA, ZNF415, SLC35G1, COPS6, TK2, MGAT4A, AKR1D1, AP3S2, ACSS2, HS3ST5, KRT78, DLST, INSIG1, CYP1A1, SLC16A11, HADH, ECH1, AKR1A1, PSD, DAPK2, CXCL9, CYSTM1, GNA11, IGFBP6, TMEM186, PGM2, MYO7B, SLC22A17, LSAMP, R3HDM2, TBC1D10A, PTDSS2, RBFA, MR1, MVK, CILP2, ANPEP, TG, LIMK2, MTUS1, ZNF615, AP3B2, RPUSD2, PLEKHA2, BEAN1, ZNF493, CTNND2, MT-CO2, POLR1A, ZNF512, PON1, RETREG1, NSMCE1, PEX16, VIT, HMGCS2, CCL18, FAM167A, PSMD10, PPIB, ERAL1, ATN1, GULP1, PARD3B, MRPS25, FOXN1, PDHX, DCXR, CTSS, MALRD1, COL7A1, HLA-DRA, NDUFS7, CDIP1, CPNE4, AOX1, IL31RA, MT-ND5, METTL2B, SELE, CLCN7, HSD11B1, PDZK1IP1, CXCL10, TMEM143, PARP9, KLRK1, OSBP2, ARHGDIA, UBE3C, ELAVL2, U2AF1L4, RTP4, DDX27, CD52, CADM3, DUSP16, SLC14A1, PC, LDLRAD3, BCL2L14, TMPRSS11E, CCNDBP1, CFTR, UGT2A1, EVC, ARHGAP32, ELOVL5, SLC25A1, DCAKD, ZNF682, JAK2, CRELD1, CHCHD10, TET1, ITGB3, ENTREP1, LRRFIP2, RILP, NDUFS2, FLYWCH2, GPCPD1, CCDC86, ZNF275, RPL24, LOXL4, ETS1, GNPAT, FLG, ENPP4, SCN11A, GRHL3, FABP5, SRA1, DPP8, KDSR, PDS5A, HS3ST6, COQ4, PPARGC1A, RCN2, NUCB2, STX12, RPL10, LCP1, TTLL5, ANKS6, ORAI3, TRPM4, ZNF793, SLC25A33, RPSA2, GSTM3, CIDEA, STK39, ZNF609, IL18, MYCBP2, RNMT, RGSL1, LCE2C, SMUG1, PGRMC1, FASN, SLC27A5, SRR, CRISP3, WFDC12, ZSCAN18, WNT2, CLSTN3, ZNF134, PLEKHF2, GAN, NFKBIZ, SORL1, PIK3C2G, SP5, BBLN, ST13, AP1S3, TMC4, SLC46A3, PGAP2, GPR158, SEMA4D, SLC39A7, MSRB1, ELF1, GDAP1, MAP1B, NRBF2, NGF, ROPN1, LCP2, TMEM132B, SULT4A1, KLF13, EFR3B, RBM34, CNTFR, CMKLR2, CD8A, DUSP8, AMACR, RXFP1, KSR1, SCGB2B2, YLPM1, TRAM1L1, ARG1, FMO4, EREG, FBXO32, CD59, TRIM7, APOE, INPPL1, SRPK3, CCDC122, APOC1, ARPC4, SHARPIN, RPH3A, DGAT2, PLEC, STK17B, SUN1, GPR12, SUDS3, CLCA4, HLA-DQB1, RAB31, ATP12A, RAB17, TRPM3, AP4E1, CBX6, BORCS6, LDHD, ZNF439, EMSY, TNFSF10, PON3, YBEY, SNX6, ADAM23, SVIP, WNK2, XPNPEP2, XPOT, RIMS2, G6PD, DEMA1, PDE6A, SLC27A2, TOP1, MTERF2, MTHFSD, ZNF263, SC5D, SEC16B, SLC25A24, ACO1, TTI1, DBT, TBC1D5, C1orf122, CMIP, CKS2, SLC25A5, ZNF329, SNX13, FUT1, MMD, MVD, FN3KRP, RPS25, RECQL5, GET4, SERPINB8, IRF1, FABP7, HAGH, PCBP4, TNNT2, XBP1, RIMS4, NPL, HMGB2, NDUFA3, SLC1A6, DPP7, LYZ, PKIB, FOLH1, ZKSCAN1, CENPB, PEX11A, RRAGC, NEXMIF, EFNA5, TENM2, LRRC8B, CKMT2, S100A14, LARS2, MPZ, CCDC186, DNASE1L2, MYH14, ZMIZ2, MTURN, ATAT1, KPRP, ASB1, CCDC8, TAP2, IFI27, EMC10, LDAF1, NXPH4, SYT1, CEP68, FTH1, GLDN, ID2, TPD52L2, ZFP14, TNC, CRYAB, MEX3C, LTF, DPP6, PRF1, KRT9, ZNF514, DBN1, IGFL2, GABRE, AGTRAP, IL40, NDUFAF1, RCN3, SYPL2, AGPAT3, DMD, B3GALNT1, CHAD, NPR1
